Paper: PMC8226234
Source: Rummagene, which extracts columns of genes from supplementary tables. Genes are given as human symbols even where the study used another organism, and not in the table's order.

Column: Data_Sheet_7.xlsx-Sheet6-Unnamed_25
Caption: with a strict model, for which 56 circRNA–miRNA and 77 miRNA–mRNA interactions were predicted (**Supplementary Table 4**)  CircRNA, miRNA, and mRNA in d45 vs d75 were differentially expressed in the down-up-down ceRNA regulatory network  Click here for additional data file
Genes (8): PLXNC1, SLC38A1, RTN4, SEC24A, RMDN2, VCAN, SETD7, PARP8
